Source: Rummagene, which extracts columns of genes from supplementary tables. Genes are given as human symbols even where the study used another organism, and not in the table's order.

Genes (1521): ABCA3, ABCA4, ABCA7, ABCA9, ABCB1, ABCB4, ABCF1, ABCG1, ABHD17A, ABI3BP, ABL1, ABR, ABTB3, ACAA2, ACACB, ACAP2, ACAP3, ACBD5, ACKR5, ACOT12, ACOXL, ACP4, ACRV1, ACSBG1, ACTL8, ADAM22, ADAMTS15, ADAMTS18, ADAMTS19, ADAMTS2, ADAMTS5, ADAMTS7, ADAMTS8, ADAMTSL1, ADAMTSL2, ADCY10, ADCY3, ADCY7, ADGB, ADGRB1, ADGRG4, AFDN, AFMID, AGBL3, AGMAT, AGO2, AGR2, AHSG, AIFM2, AIFM3, AIMP2, AKAP13, AKAP9, AKNAD1, AKR1B15, AKT2, ALDH1L2, ALG1L2, ALPK2, ALPK3, ALS2CL, AMZ1, ANAPC16, ANKDD1B, ANKRD13A, ANKRD26, ANKRD44, ANKS1A, ANP32D, ANXA6, AP1B1, AP1S1, AP2A1, AP5Z1, APH1B, APLP2, APOA4, APOC3, APP, ARAP3, ARHGAP26, ARHGAP33, ARHGAP45, ARHGEF16, ARHGEF18, ARHGEF19, ARHGEF28, ARHGEF6, ARMC10, ARPC1A, ARPC1B, ARRB2, ARSD, ARSG, ASAH1, ASB2, ASB8, ASMTL, ASPH, ASTE1, ATAD3B, ATAD3C, ATM, ATMIN, ATP13A1, ATP13A5, ATP1B2, ATP2B2, ATP2B3, ATP2B4, ATP2C2, ATP4A, ATP5PF, ATP6V0A4, ATP6V1C2, ATP8B4, AVPR1B, AXIN1, AXL, BAAT, BACE2, BAG5, BAHCC1, BAIAP2, BAIAP2L1, BCAT2, BCOR, BCS1L, BDP1, BET1, BFSP1, BFSP2, BGN, BHLHA9, BIN2, BLTP3A, BNIP5, BOC, BRAT1, BRCA2, BRD2, BRD3, BSG, BSND, BTBD2, BTBD7, BTN2A2, BTNL2, BUD13, BZW1, C11orf65, C16orf96, C1GALT1, C1orf174, C20orf141, C20orf96, C5orf22, C9orf78, CABP7, CACFD1, CACNA1H, CACNA1S, CACNA2D3, CACNG4, CACNG5, CAPN8, CAPZA2, CAPZB, CARD11, CARD14, CARD9, CASD1, CASP9, CASS4, CATSPER2, CATSPERD, CATSPERG, CBX2, CBX5, CBX8, CBY1, CCAR2, CCDC163, CCDC169-SOHLH2, CCDC17, CCDC170, CCDC171, CCDC18, CCDC32, CCDC85C, CCK, CCND3, CCNF, CCNL2, CCT5, CD247, CD99, CDC16, CDC42BPB, CDC6, CDCA2, CDH12, CDH15, CDH23, CDK10, CDK11A, CDK14, CDK17, CDK18, CDK5RAP2, CDK6, CDK7, CEACAM4, CEACAM6, CEL, CELA2A, CELA3A, CELA3B, CELF5, CEMIP, CENPF, CEP104, CEP120, CEP128, CEP131, CEP170B, CERT1, CES5A, CFAP100, CFAP43, CFAP46, CFAP47, CFAP69, CFAP74, CFTR, CHAMP1, CHCT1, CHD1, CHD5, CHGA, CHI3L1, CHI3L2, CHIT1, CHPF, CHRNA1, CHRNA2, CHRNA4, CHRNE, CHRNG, CIITA, CIMAP1D, CIMAP2, CISD3, CKMT1B, CLASP2, CLCN7, CLDN6, CLEC11A, CLEC4M, CLOCK, CLPTM1, CMIP, CNDP2, CNGB1, CNIH3, CNPPD1, COG1, COL11A2, COL13A1, COL17A1, COL1A1, COL1A2, COL27A1, COL2A1, COL4A1, COL4A2, COL4A4, COL4A5, COL6A1, COL6A2, COL9A3, COQ4, COX17, CPAP, CPLANE2, CPN2, CPNE4, CPNE5, CPNE9, CPT1C, CRAMP1, CRAT, CRB3, CREBBP, CRELD1, CROT, CRTAP, CSAD, CSF2RB, CSPG4, CTBP1, CTDP1, CTNNA3, CTRC, CTSH, CTU2, CUBN, CUX2, CWF19L2, CX3CR1, CXXC1, CYB5R1, CYBA, CYLC2, CYP11B1, CYP11B2, CYP19A1, CYP27A1, CYRIB, CYTH3, DAAM2, DAGLB, DAPK1, DAW1, DBF4, DBH, DCAKD, DCBLD2, DCC, DCTD, DCUN1D1, DDN, DDX20, DEFA4, DEK, DENND6B, DEXI, DFFB, DGKD, DGKI, DGLUCY, DHDH, DHX16, DHX33, DHX8, DIAPH2, DIDO1, DIPK1C, DIS3L2, DLEC1, DLG5, DMBX1, DMD, DMKN, DMRT3, DNAAF5, DNAAF9, DNAH11, DNAH14, DNAH17, DNAH2, DNAH8, DNAJB8, DNAJC16, DNAJC6, DNLZ, DOCK11, DOCK2, DOCK3, DOCK4, DOCK5, DOCK7, DOP1B, DPEP1, DPF1, DPH1, DPY19L2, DPYSL3, DRC9, DRD5, DSCAML1, DTX2, DUOX1, DUS3L, DUSP10, DUSP9, DYNC1H1, DZIP1, E4F1, EBF3, ECEL1, ECPAS, EDN3, EFCAB6, EFHD1, EFTUD2, EHHADH, EIF1B, EIF2AK1, EIF2AK4, EIF3B, EIF4A2, ELAVL4, ELFN2, ELK3, ELOB, ELP1, EMC8, EME2, EML2, ENOSF1, ENTR1, EPAS1, EPB41L4A, EPB41L4B, EPG5, EPHA1, EPHB4, EPHX1, EPHX2, EPS8L3, EPX, ERBB3, ERC2, ERCC4, ERF, ERGIC1, ERICH5, ERMARD, ERVW-1, ETV1, ETV4, EWSR1, EXO1, EXOC3L4, EXPH5, F11R, FAAP100, FAM133B, FAM151B, FAM20C, FAM234A, FAM241A, FAM25A, FAM3B, FASN, FASTKD1, FAT1, FBLL1, FBLN1, FBN3, FBXO21, FBXO39, FCGBP, FCGR2C, FCN1, FCRLA, FCRLB, FGA, FHAD1, FHIT, FIGN, FIS1, FKBP15, FLI1, FLNA, FLNB, FLNC, FLYWCH1, FLYWCH2, FMN1, FN3K, FOXN4, FOXP1, FOXP4, FOXR1, FPGT-TNNI3K, FREM1, FRG2C, FRMD1, FRMD3, FRMD4A, FRMD5, FRRS1, FRY, FSCN1, FUT3, FUT6, FXYD3, FXYD5, FYCO1, FZD10, FZD3, G6PC2, GADD45B, GALNS, GALNT12, GALNT6, GALNT8, GAPDH, GARIN5B, GAS2L2, GAS7, GATA4, GATAD1, GBF1, GCC1, GCSH, GDF6, GET4, GFAP, GFM2, GFRA2, GGN, GID8, GIMD1, GIPR, GLB1L2, GLB1L3, GLCCI1, GLDC, GLT8D2, GM2A, GMNC, GOLGA2, GOLGA6L10, GOLGA6L9, GOLM1, GORASP1, GPAM, GPATCH8, GPR108, GPR179, GPR37L1, GPSM1, GRAMD4, GREM2, GRIA3, GRID1, GRID2IP, GRIK2, GRIN2B, GRK1, GRM1, GRM8, GSDMA, GSDMC, GSG1, GSK3B, GTF3C5, GTPBP1, GTPBP10, H2BW1, HACE1, HDAC10, HDAC11, HDAC9, HDGFL2, HEATR1, HELB, HELZ2, HEMK1, HEPACAM2, HHAT, HHIPL1, HHIPL2, HHLA1, HHLA2, HIGD1B, HLA-DMB, HLA-DOB, HLA-DQA1, HLA-DQA2, HLA-DRA, HLA-DRB1, HLA-E, HLA-F, HLA-G, HLCS, HMBS, HMCN1, HMCN2, HMMR, HMOX2, HNF1B, HNRNPUL1, HOXC13, HPS1, HR, HROB, HS3ST3A1, HSBP1L1, HSPA12B, HSPG2, HTT, HYOU1, ICOS, IER5L, IFT140, IFT56, IGFBP6, IGFN1, IL13, IL16, IL32, IL4I1, IL9, IL9R, INAVA, INF2, INHA, INKA2, INPP5D, INPP5J, INTS1, INTS2, INVS, IQCE, IQSEC3, ITGA11, ITGA3, ITGA6, ITGAE, ITGAV, ITGB4, ITGB7, ITIH4, ITPKC, ITPR3, IYD, JAM2, JHY, JMJD6, KATNAL2, KCNC4, KCNE2, KCNIP2, KCNK10, KCNK6, KCNMA1, KCNQ2, KCTD10, KCTD20, KCTD5, KCTD9, KDM4B, KDM4C, KDM5A, KDM5B, KDM6B, KIAA0825, KIAA1217, KIAA1549, KIAA1549L, KIF15, KIF1C, KIF21B, KIF26B, KIRREL3, KIT, KLC1, KLF12, KLF17, KLHDC4, KLHDC7B, KLK2, KLK3, KMT2B, KNDC1, KPNA1, KPNB1, KREMEN2, KRT12, KRT23, KRT25, KRT31, KRT32, KRT33A, KRT37, KRT71, KRT74, KRT8, KRTAP1-3, KRTAP13-1, KRTAP16-1, KRTAP29-1, KRTAP3-2, KRTAP9-7, KSR2, L1CAM, LAD1, LAG3, LAMB1, LAMB2, LAMB3, LAMB4, LARGE1, LASP1, LBR, LCA5, LCMT2, LEFTY1, LEPROTL1, LFNG, LGI4, LHX6, LIPA, LIPC, LIPG, LMNB2, LMTK1, LONP1, LOXHD1, LOXL1, LOXL4, LPCAT2, LRFN3, LRP1, LRP1B, LRRC3C, LRRC7, LRRN2, LRWD1, LSM7, LSS, LTA4H, LTBP4, LUZP4, LVRN, LYLDT1, MACC1, MACROD2, MAD1L1, MAFK, MAG, MAGEB16, MAGEC1, MAGEC3, MALL, MAML1, MAMLD1, MAOB, MAP10, MAP1A, MAP3K14, MAPK12, MAPK8IP2, MAPK8IP3, MAST2, MAT2B, MATN2, MBOAT1, MBOAT4, MCCC1, MCCC2, MCF2, MCF2L, MCM5, MCTP1, MDGA1, MED24, MEFV, MEGF10, MEGF11, MEGF6, MEI1, MELTF, MET, METAP1D, METTL4, METTL6, MFGE8, MFSD11, MGAM, MGAM2, MGAT1, MIA3, MIB2, MIER2, MINK1, MLF2, MLKL, MLLT1, MLLT3, MMAB, MMACHC, MMD2, MMP11, MMP20, MORC1, MORN4, MPG, MPL, MPP4, MROH1, MRPL15, MRPS34, MSC, MSH6, MT1G, MTCH1, MTF2, MTHFD1L, MTM1, MTMR7, MTMR9, MTRR, MTUS1, MTUS2, MUC17, MUC22, MUC4, MX2, MXRA5, MYBPC2, MYBPH, MYBPHL, MYH11, MYH13, MYH14, MYH3, MYLK, MYO15B, MYO16, MYO1A, MYO1C, MYO1H, MYO3B, MYO5B, MYO5C, MYOF, MYPN, N4BP2L2, NAA11, NAB2, NAPRT, NASP, NBEAL2, NBPF10, NBPF6, NCAM1, NCF2, NCKAP1L, NEB, NEBL, NECAB2, NECTIN2, NEDD4L, NEK6, NEMP1, NEURL4, NF2, NGEF, NIN, NIPSNAP3B, NISCH, NKD2, NKPD1, NLRP3, NMRAL1, NOL10, NOTCH1, NPBWR1, NPM1, NPRL3, NR1D1, NR5A1, NRDC, NRDE2, NRG1, NRXN1, NSMAF, NT5DC3, NTM, NTNG2, NUBP2, NUP93, NXF3, NXN, NXPH4, OAS3, OBSCN, OGFOD3, OR10G7, OR11A1, OR12D2, OR13C2, OR1L1, OR2B11, OR2G2, OR2J3, OR2M3, OR2T11, OR2T27, OR56A4, OR8A1, OR8G5, ORAI2, OSBPL10, OTOR, OVGP1, P3H1, PADI3, PANK3, PAPPA, PAPPA2, PAQR4, PAQR9, PARP6, PARP9, PATE2, PCDH19, PCDHB11, PCDHB16, PCDHB4, PCDHB6, PCDHB9, PCLO, PCSK5, PDE11A, PDE6A, PDIA2, PDIA5, PDK2, PDLIM4, PDPK1, PDZD7, PDZRN3, PEG10, PELP1, PEX1, PEX10, PFDN6, PFKM, PGBD1, PGR, PGS1, PHF13, PHF2, PIAS4, PIEZO1, PIEZO2, PIK3C2B, PIK3R3, PIM1, PIP4K2C, PIP5K1C, PITPNM3, PIWIL2, PKD1, PKD1L2, PKNOX2, PKP1, PLA2G3, PLA2G4D, PLA2G6, PLAUR, PLCB2, PLCD4, PLD2, PLEC, PLEKHA3, PLEKHG4B, PLEKHH3, PLEKHM2, PLEKHN1, PLIN3, PLK5, PLOD3, PLPP7, PLSCR2, PLXNA4, PLXNB2, PLXND1, PMPCA, PMS2, PNKP, PNPLA3, PNPLA7, POC5, PODN, POFUT2, POLR1F, POLR2J, POLR2J3, POMGNT1, PON3, POT1, POU2AF2, POU2F3, POU5F1, POU6F1, PPFIA4, PPIF, PPIL2, PPP1R10, PPP1R26, PPP1R9A, PPP2R2C, PPP2R2D, PPP2R3A, PPP3CC, PPP4R4, PRAMEF10, PRDM10, PRDM16, PRDM7, PREX2, PRICKLE2, PRMT6, PROB1, PROP1, PRR11, PRR22, PRR29, PRR3, PRR32, PRRC1, PRRT4, PRSS1, PRSS21, PRSS50, PRSS54, PRSS56, PRTFDC1, PRUNE2, PSAP, PSD2, PSG7, PSMB6, PSMB7, PSMC1, PTCH1, PTH1R, PTK2B, PTMS, PTPA, PTPN14, PTPN7, PTPRC, PTPRF, PTPRG, PTPRN, PTPRS, PTPRT, PTPRZ1, PUM3, PVR, PXDNL, PXK, PYROXD2, QSOX2, RAB11FIP3, RAB37, RAB3GAP2, RAB6B, RABL6, RAC1, RAD54B, RADIL, RALBP1, RALGDS, RALYL, RAP1GAP, RAP1GAP2, RAPGEF5, RASA4B, RASGRF2, RASL11A, RASSF2, RAX, RBCK1, RBFA, RBM15, RBM20, RBM34, RBM42, RCOR3, RDH16, RELN, RETREG2, RETREG3, REXO1, RFC4, RFC5, RFPL2, RFX2, RGL1, RGS11, RGS14, RGS3, RGS8, RHEX, RIBC2, RIPOR2, RNF130, RNF166, RNF168, RNF17, RNF26, RNF39, RNLS, RNPS1, ROGDI, RPL13, RPL24, RPL7, RPL8, RPS24, RPS6KC1, RPTOR, RRBP1, RRM2, RTP4, RXFP2, RYR1, RYR2, S1PR1, SAFB2, SAMD11, SAMD9, SAR1A, SATB1, SCAI, SCARA3, SCARA5, SCART1, SCIN, SCN10A, SCN2A, SCN2B, SCN4B, SCN7A, SCN8A, SCNN1A, SCNN1D, SCYL3, SDK1, SEC14L1, SEC14L2, SEC16A, SEC23B, SEC61B, SELE, SELENOK, SEMA3C, SEMA6B, SERPINA1, SERPINA10, SERPINA4, SERPINA5, SERPINA9, SETBP1, SETX, SF3A1, SF3A2, SFMBT1, SFTPA2, SFTPC, SFXN4, SGCE, SGIP1, SGSM1, SH3BP5L, SH3GLB2, SHANK1, SHISA2, SHKBP1, SHMT2, SIDT1, SIK3, SIM2, SIPA1L3, SIRAL2, SLC12A3, SLC13A1, SLC13A5, SLC14A2, SLC16A7, SLC17A9, SLC1A7, SLC22A5, SLC24A4, SLC25A12, SLC25A17, SLC25A23, SLC25A41, SLC25A43, SLC25A48, SLC26A11, SLC26A3, SLC27A4, SLC28A1, SLC29A3, SLC29A4, SLC31A2, SLC35B4, SLC35E2B, SLC35F2, SLC37A2, SLC38A10, SLC39A11, SLC41A3, SLC45A4, SLC52A1, SLC52A2, SLC66A2, SLC68A1, SLC6A13, SLC6A7, SLC6A9, SLC7A4, SLC9B2, SLC9C1, SLCO2A1, SLCO4A1, SLFN12L, SLIT3, SLU7, SMAD6, SMAD7, SMARCB1, SMG6, SMIM22, SMO, SMURF1, SMYD2, SMYD4, SNAP25, SNAP47, SNAPC4, SNCAIP, SNN, SNRNP70, SORCS2, SOWAHD, SP100, SP140, SPANXB1, SPATA6L, SPIC, SPICE1, SPINK5, SPMAP1, SPMIP8, SPPL2B, SPRYD3, SPTBN5, SPTLC3, SREBF2, SRGAP2, SRP68, SRPK1, SRPRB, SRPX, SRRM2, SSNA1, SSTR5, ST18, ST3GAL3, ST3GAL4, ST6GALNAC3, STAB1, STAB2, STAG3, STAM, STARD13, STARD3, STAT6, STEAP1B, STEAP2, STING1, STK11, STK38, STMN3, STOX1, STRA8, STRC, SUDS3, SUFU, SULT2B1, SUN1, SUPT5H, SUSD4, SUSD5, SVOPL, SYK, SYMPK, SYN2, SYN3, SYNE1, SZT2, TAC3, TACC3, TAF1C, TAF8, TAGLN3, TAOK3, TAPBP, TAPBPL, TARBP1, TAS1R1, TASOR, TBATA, TBC1D10A, TBC1D16, TBC1D17, TBC1D4, TBC1D5, TBX4, TBXA2R, TCAF1, TCF3, TCF7, TCFL5, TCHP, TDP1, TDRD9, TEAD3, TEAD4, TECPR2, TEKT1, TENM3, TESC, TEX12, TEX29, TFEB, TFR2, TGFBR2, TGM5, TGS1, THBS2, THOC6, THYN1, TIE1, TIGD1, TIRAP, TLE3, TLR5, TMC2, TMC6, TMC8, TMEM132E, TMEM178A, TMEM178B, TMEM183A, TMEM209, TMEM25, TMEM255B, TMEM44, TMEM53, TMEM63A, TMIGD2, TMPRSS13, TMPRSS3, TMPRSS6, TMPRSS9, TNC, TNFRSF8, TNK2, TNKS2, TNRC18, TNRC6C, TNS1, TNS2, TOM1, TONSL, TOX3, TP53BP1, TRAF2, TRANK1, TREH, TRERF1, TRIM14, TRIM15, TRIM26, TRIM4, TRIM56, TRIM71, TRIP10, TRMT10B, TRMT9B, TRPA1, TRPV3, TRRAP, TSBP1, TSHZ1, TSKS, TSPAN13, TSPAN14, TSPAN17, TTBK2, TTC22, TTC3, TTLL10, TTN, TUBB1, TUBGCP4, TUBGCP6, TULP1, TXNDC15, TYSND1, U2AF1L4, UBASH3A, UBE2D3, UBE2NL, UBE2O, UBE3B, UBE4B, UBR3, UBR4, UBTD2, ULBP1, UMAD1, UMODL1, UNC5A, UNC79, UPF3A, UPK3A, URB2, UROC1, USB1, USP10, USP13, USP32, USP40, USP42, USP43, USP7, UTF1, UTP14A, VAMP1, VAPA, VAV2, VAV3, VENTX, VGLL4, VIPR1, VIRMA, VPS11, VPS13A, VPS50, VPS53, VPS8, VSIG10, VWA5B1, VWF, WARS1, WASF3, WDR18, WDR27, WDR38, WDR41, WDR46, WDR62, WDR7, WDR73, WDR87, WDR91, WIPF2, WNT10B, WNT7A, WRN, WSCD1, WSCD2, XCL1, XG, XIRP2, XPNPEP2, XPNPEP3, XPO7, XXYLT1, YES1, YIPF2, YME1L1, YWHAE, ZACN, ZBED8L, ZBTB22, ZBTB47, ZBTB49, ZC3H12D, ZCCHC10, ZDHHC11, ZFAT, ZFHX4, ZFP36, ZFP37, ZFPM1, ZFR2, ZKSCAN5, ZNF142, ZNF185, ZNF213, ZNF229, ZNF280A, ZNF280C, ZNF285, ZNF3, ZNF30, ZNF319, ZNF322, ZNF395, ZNF469, ZNF500, ZNF516, ZNF566, ZNF594, ZNF607, ZNF648, ZNF655, ZNF789, ZNF792, ZNF853, ZNF860, ZNG1A, ZNHIT1, ZSCAN12, ZSCAN29, ZYX, ZZEF1
Column: vdad043_suppl_supplementary_tables.xlsx-Table_S1-Unnamed_7
Caption: cluster (Figure 2D). Methylation classifier (ver. 12.5) revealed a classification matched to GCT_GERM_A (0.902688487; **Supplementary Table S2**)  Click here for additional data file

Paper: PMC10195201
